Source: Rummagene, which extracts columns of genes from supplementary tables. Genes are given as human symbols even where the study used another organism, and not in the table's order.

Genes (183): PLEKHA3, NFRKB, SLC2A14, HNRNPA1, LENG9, ZFP36L2, PDE1B, WBP2, SIX5, DYRK1A, KCTD7, PTPMT1, PDIA4, PTPRT, RCC2, WWC2, SOX7, VIRMA, MED1, LAS1L, DCAF12, TRIM55, SLC30A8, SOBP, ALS2, COQ10B, PDPK1, AP1AR, RANBP10, TBX6, NPAS4, HSPA12A, PTRH2, SHANK3, TLN1, PCDH11Y, RIT1, DSCAM, UBE2W, AGO1, UCK1, CATSPER4, KSR1, HDDC2, PDE7B, RSPH4A, C15orf61, JADE2, FCRLB, RBMS1, CUEDC1, IFI6, FANCA, NUFIP2, QSER1, MAP2K6, TOB2, SLC25A11, RNF144B, DUSP3, VAT1L, C6orf89, CTDP1, SBNO1, ZKSCAN1, YY1, FRMPD4, SDAD1, MAPK1IP1L, RCN2, DUSP8, KCND1, XPO5, NXPE3, RBMS3, NKAIN1, TLK2, PIWIL2, SOX6, PIGV, CREBRF, SHISA9, TCF23, TMCO1, PACS1, FOXG1, BOLL, IL6ST, SRC, CADM4, VANGL1, DPF2, TOGARAM1, PLAGL2, MPP2, DBNL, RAB15, ALPK3, ZNF652, NEUROD1, ZNF507, AQP3, IMPG1, TSPAN14, RIMS4, DDI2, DDAH1, TRABD2B, SAR1A, SGCZ, UMPS, KIF26B, FOSL2, SARM1, SUFU, WDR97, CSNK1G2, TRAF3, SQSTM1, MRTFB, PITPNA, TMED7-TICAM2, ZBTB20, GNAI3, CBX5, SACK1F, CBL, PER2, TMEM245, IQSEC2, IGSF11, DACT1, NHSL3, SLC7A6, SRSF10, PDIK1L, MED12L, ACP6, SLC30A5, PTCHD1, MNAT1, AP4B1, EPGN, LNPEP, FBXL20, IGF1, LDLRAD2, BMP2, SMURF2, CALN1, ATG2A, CSNK1G1, EIF4G3, ANKRD52, PLEKHA4, TCF12, RFX5, PLA2G12A, PKP4, DYNC1LI2, CD3G, HIF3A, ORAI2, ZDHHC9, REST, KPNA6, ABI2, CSRNP3, SKP2, PAPOLG, NIBAN1, RAB11A, KBTBD6, SEC62, IL1RAPL1, PRIM2, CDCA7L, TSPAN17, SLC2A3, CDC20B, IGF1R, OS9, GSTM4
Column: 12864_2019_6338_MOESM15_ESM.xlsx-Table_S8a-Table_S8a_Predicted_target_genes_of_bta-miR-378_by_TargetScan_and_miRanda
Caption: were predicted for bta-miR-378 and bta-miR-185 by TargetScan and miRanda programs, respectively (Additional file **15**)  Additional file 15: Table S8. a. Predicted target genes of bta-miR-378 by TargetScan and miRanda. b. Predicted target genes of bta-miR-185 by TargetScan and miRanda

Genes (316): MAT2A, TRIOBP, THSD7A, FCHSD2, PCDHAC1, DYRK1B, PPARGC1B, LRRC55, RERE, COA7, CNTN2, USP3, PLXNA4, GPX8, ABCG1, PTPRA, ZNF385A, CBX5, SGPP2, PCDHA7, KRT78, GPR37L1, SCARB1, BMF, TSPAN6, MDM4, ANKFY1, MAPK8IP3, ATP1B4, SHC2, CSMD2, EMC10, ABCG4, KIF1B, MIER1, MPP2, ABHD4, RMND5A, DLGAP4, PHF7, TAF3, NFIX, ENAH, ABCC1, BSN, RSBN1, ELP4, TCF23, ESS2, TAPBP, ZNF609, MEX3A, MINAR1, TMEM121B, BCL2L2, GPR156, RAD54L2, GPR12, TPM3, ELAVL3, CYB561, SPATA2, ZC3H11A, DYNLL2, CSF1, HOXA13, SEC22A, SEL1L, NOP9, MUCL3, PKIA, OTOP3, CSNK1D, ATP6V1F, TPR, PHLPP2, ZNF81, IKZF4, ATP8B1, NLRP1, SND1, MID2, MORN4, PCDHA1, PTCHD1, DELE1, PCDHA4, MIEF1, STUM, ZBTB16, NCOA2, PCDH1, E2F6, MYO18A, FAM168A, CAMK1G, LRCH3, RBM8A, MXI1, GPR61, AGFG1, WWC2, CBFA2T3, ZNF423, EIF4B, PCDHA9, ZBTB20, DCLRE1C, BTN1A1, DAB2IP, HOMEZ, PTPRG, CNKSR3, PHLDB1, BAZ2A, PSMD11, ABHD15, ELK1, RAB3B, SORCS1, STX4, SLC38A1, AGO1, PCDH10, MYBL1, TTLL3, CADM4, TMOD2, FAM53B, ST7L, RETREG3, SDHC, HNRNPA0, SRRM4, ADIPOQ, ANKRD34A, DLGAP3, LVRN, TANC2, STXBP4, PLEKHA1, NUP37, PCDHA8, TOX3, CFAP44, YWHAZ, SMG5, RAB14, DNM1, PAX8, TCF12, ADGRB1, DLST, HAUS3, PLPP3, TMEM233, CCNK, CAPZA1, NRSN1, PHYHIP, KLHL3, TEAD1, ELOVL4, GK, RAB35, CHST11, PCDHA5, CAMK2D, BICD1, ST6GALNAC5, SPIN2A, TNPO3, SLA2, RORB, NR1D1, SGMS1, TRIM67, ST6GALNAC3, STAC2, KLC1, SMG7, PCDHA13, EHD4, XYLT1, HP1BP3, PRRT2, CNTD1, SLC24A2, HSPH1, MAPRE2, RNF26, PAX5, SNX30, SRM, SPRYD4, SNTB2, MSI1, RALGPS2, SLC24A4, PARPBP, PCDHA11, CHMP7, C2CD2L, ARPC4-TTLL3, JCHAIN, GATAD2B, AMIGO2, EPHB2, HTR2A, CLTC, DGKI, SF1, DHDDS, CCDC171, DNAJB2, PCDHA6, FAM53C, LRRC10B, SLC16A2, UHMK1, PAK5, ZFYVE9, PRKAR2A, DPF2, CABP4, SIX3, SFXN3, KLF7, TPD52, RIMS4, KDM2A, SSBP2, SAP30L, MRRF, GABPB2, NPFFR1, CDH4, NFATC3, SUPT6H, NMNAT2, THRA, PCDHAC2, PCDHA10, MLLT3, CDC42EP3, PCDHA2, PGM1, TTC5, FAIM2, SMUG1, ACTN4, CADM1, RFLNA, DGKB, ADGRL1, SH3BP5, NOX5, LIF, SETD5, NPR2, CDC42, LCOR, SH3BGRL2, DLG2, TENM4, SEL1L3, IKZF3, PER1, CALN1, FAM76A, TBC1D20, PAX2, ELF4, KLK5, POC1A, GPR75, CREBRF, CA10, VIRMA, EIF5A, FOSL2, TJP1, G6PC1, TRIM24, GPAT4, PRX, RSU1, RIC8B, SORL1, MBNL3, LDLRAD3, CALCOCO1, CYP26B1, DRP2, NT5C1A, DCTN3, ZNF704, CORO2B, THBS2, CYP4V2, KCNN3, ULK2, BEND3, ROBO2, PCDHA12, SYNGAP1, C11orf87, HOXB6, EVI5, PLEKHG3, PAK6, CAPZB, DUSP3, PCDHA3, F9, KAT7
Column: 12864_2019_6338_MOESM15_ESM.xlsx-Table_S8b-Table_S8b_Predicted_target_genes_of_bta-miR-185_by_TargetScan_and_miRanda

Genes (29): STX4, DGKI, CABP4, PHYHIP, CAPZB, E2F6, TBX6, PDIA4, PGM1, AQP3, HP1BP3, TCF12, NR1D1, KDM2A, CHMP7, MLLT3, DYRK1B, SDHC, FOSL2, NFATC3, TLK2, SF1, CYP4V2, SGMS1, RNF144B, VAT1L, NPR2, SPATA2, AGFG1
Column: 12864_2019_Article_6338.nxml--miRNA
Caption: A total of 441 and 814 target genes were predicted for bta-miR-**3**  Plausible target genes of bta-miR-378 and bta-miR-185 predicted by both TargetScan and miRanda programsbta-miR-378TCF12TLK2TBX6VAT1LAQP3RNF144BPDIA4bta-miR-185CAPZBKDM2APHYHIPNFATC3E2F6CHMP7DGKICYP4V2SF1FOSL2CABP4NR1D1HP1BP3DYRK1BMLLT3STX4SGMS1NPR2SPATA2AGFG1PGM1SDHC

Genes (9): PDIA4, TCF12, TLK2, VAT1L, UBE2W, AQP3, TBX6, ID1, RNF144B
Column: 12864_2019_6338_MOESM16_ESM.xlsx-Table_S9a-Table_S9a_The_binding_sites_between_bta-miR-378_and_3_-UTR_of_target_genes
Caption: commonly predicted target genes were analyzed by bioinformatics methods (microrna.org and TargetScan) (Additional file **16**)  Additional file 16: Table S9. a. The binding sites between bta-miR-378 and 3′-UTR of target genes. b. The binding sites between bta-miR-185 and 3′-UTR of target genes

Genes (24): SDHC, E2F6, KDM2A, NR1D1, ID1, PHYHIP, AGFG1, PGM1, NPR2, CABP4, CHMP7, DYRK1B, SGMS1, MLLT3, CAPZB, SF1, STX4, DGKI, SPATA2, PAK5, HP1BP3, NFATC3, CYP4V2, FOSL2
Column: 12864_2019_6338_MOESM16_ESM.xlsx-Table_S9b-Table_S9b_The_binding_sites_between_bta-miR-185_and_3_-UTR_of_target_genes

Paper: PMC6896338
